Paper: PMC9270726
Gene lists read by software from the paper's tables and supplementary files (Rummagene). Names were converted to human gene symbols, whatever the organism studied; row order is not kept.

Column: giac063.nxml--Gene
Caption: branch-site model in the PAML package to detect positively selected genes. A total of 1**4**  Genes with accelerated evolution in the P. borealisGPR161RPL5RSL24D1PHB2NAA10IQCA1SLC30A5BMP10STOML2ACYP1NIPSNAP3A
Genes (11): GPR161, BMP10, DRC11, STOML2, RSL24D1, PHB2, NIPSNAP3A, NAA10, ACYP1, RPL5, SLC30A5
